Paper: PMC5423597 (part 3 of 3)
Gene lists read by software from the paper's tables and supplementary files (Rummagene). Names were converted to human gene symbols, whatever the organism studied; row order is not kept.

Column: pone.0176659.s002.xlsx-D_Tumor_Driver-Unnamed_0
Genes (254): LTBP1, GOLGA5, HRAS, ARHGAP32, NAV3, MLLT10, RHEB, EP300, LCP1, PCM1, ANXA6, FN1, ACVR2A, SMARCAD1, DMD, SPEN, MAX, SRRM2, ANAPC1, WRN, PPFIA4, CNOT1, AHCYL2, EPPK1, ZEB2, SMCHD1, CDK12, BAZ1B, NIPBL, AHCTF1, HMGXB4, ATF7IP, AMPH, LPP, ABL1, DOCK4, MED12, NBEA, ESR1, DICER1, NAV1, TUBA1A, AR, MME, NR4A2, ANKRD11, KDM6A, ANKRD12, NEB, AHNAK2, NIBAN2, RASA1, ACVR1B, NFE2L2, LRRK2, DOCK2, RPL22, GAB3, H1-2, TRIM7, MEF2A, NIN, RAB11FIP5, TP53BP1, RALGAPA1, RPGR, AKAP9, NSD2, SH3PXD2A, DOT1L, PTPN13, ICE1, G3BP1, UTP14A, EIF4A2, NMT2, NSD1, PSEN1, LUM, HGF, JMJD1C, CHD8, ABCB1, ZNF300, SETX, RNF111, BCLAF1, MED13, KMT2C, NCOR2, GRIN3A, KRAS, CTNNB1, ZMYM2, NUP214, AJUBA, NLRP3, POTEF, BLTP3B, SPTAN1, USP9X, TANC2, ACTG1, PIK3CG, MGA, MCM7, CCAR1, STAT3, BLTP1, KDM5C, FCHO2, GPHN, PRX, GIGYF2, MAP3K1, SMC1A, SGK1, RPL5, SF3B1, FBN2, RPP38, SYNE1, ZNF703, PIP5K1A, KMT2D, MECOM, MSN, NONO, AFDN, ZNF844, STAG2, TBX3, PIK3R1, IK, DNM3, RIF1, ARHGEF6, SEC23B, MAP1B, TAF1, PABPC1, CFH, EGFR, KDM6B, FBXO11, EPHB6, BRAF, AARS1, TRIP11, BAZ2A, SETD2, GDI1, RAC1, PCBP1, LEPR, SPEG, COBLL1, H3-5, AARS2, MYCBP2, MKI67, FANCA, ITGA6, ZNF814, SUZ12, NUP93, GPS2, MTOR, GNAS, GNAI1, CLIP1, MACF1, INTS1, NEK1, MDN1, ZMYM4, MDC1, ATG13, ARAF, LIFR, ERBIN, PLEC, BCL9L, POLE, ATRX, CLTC, ADCY1, PDS5A, KIF20B, SMC3, SIN3A, TCF7, BCOR, TBL1XR1, CREB1, H2BC5, TTK, INPP4A, MAP3K4, NBPF10, FLT3, AKT1, CYC1, MICAL1, TRIO, PDGFRA, PRRC2A, PHLDA1, KIT, DST, TPR, FGFR2, MAP1A, CEP170, TICAM1, ARID5B, CAST, TNPO1, HSP90AB1, SLC25A10, MYB, RXRA, MAP4, PIK3CA, GNL3L, IRS2, TGIF1, FGFR3, PIK3CB, SOS1, NUP98, ZMYND8, NAA15, CIC, PTPN11, HERC1, SVIL, AHDC1, IARS2, RUNX1, EZH2, KALRN, ANKRD6, NCOA3, CNOT3, CHD7, HUWE1, MEGF6, RSRC1, RBM10, MAST2, FLNA, EPHA3, PWP1

Column: pone.0176659.s002.xlsx-E_Suppressor_Driver-Unnamed_0
Genes (49): ZFHX3, ARID1A, NOTCH1, PTEN, CUL1, NCOA4, EEF1A1, ARID2, FES, CYLD, FOXA2, PBRM1, TSC2, CHEK2, VHL, FBXW7, BAP1, NSD3, TET2, STK11, BARD1, APC, DIDO1, BRCA1, ATR, COL18A1, BLM, RBMX, SMYD4, AXIN2, TP53, SMARCA4, PHF6, IDH1, PRDM2, BRCA2, DDX3X, CDC73, CDH1, RB1, PRKCD, ARHGAP35, ATM, TGFBR2, RHOA, TCF7L2, MST1, CUL3, ERBB4

Column: pone.0176659.s002.xlsx-F_Top_6_Pathways-Unnamed_0
Genes (917): MCL1, MAPK7, KRAS, GABRQ, YWHAG, ADORA3, CACNG6, IL6ST, COL6A1, TAOK1, IL3, VEGFD, RPTOR, PRKACA, CREB3L3, TACR1, CHRM2, BMPR2, DVL2, IL9R, THRB, PPP2CA, IFNG, FPR2, P2RX2, PRSS1, FGF9, LHB, NTRK1, YWHAE, EFNA2, FGF16, GABRG2, EIF4EBP1, LPAR4, C3AR1, FAS, CYSLTR2, TNFRSF25, PLA2G4B, PPP5C, RAP1B, GRM3, IL1RAP, ATF6B, IL20RB, HDAC4, MMP16, FPR3, CHUK, MTNR1B, PARD3, GNG4, ITGAV, GNG5, CCR6, TNFRSF10B, RPS6KA5, E2F2, VWF, WNT5B, TNFRSF10D, IL1B, RBX1, RB1, ATF2, CACNG7, AMH, TRAF3, DRD5, IL18RAP, GNRHR, TNFSF14, IL12RB2, DICER1, PDGFA, SUFU, LTA, MAPK1, CTBP2, FGF22, GRIN3B, GRPR, ELK1, STK3, LTB4R, CCDC6, CCR2, HSPA1L, MYB, FOXO1, GRIN2A, DUSP5, TSHR, WNT2B, TAAR8, PTPN5, FLNA, NOTCH4, CTF1, P2RY8, CYP1B1, SMAD3, SOS1, MAP4K3, BRCA2, ADRB3, IL2RA, TNFRSF11B, PLA2G4A, IKBKB, CDC25B, TGFBR2, IGF1R, CCR8, ADRA2B, LAMA5, CCND2, HSP90B1, CCL2, WNT2, IL6R, TNFRSF14, CACNA1H, PIK3R2, CHRM4, PPP2R2C, CACNB4, PTCH1, ELOC, HSPA1B, IL12B, PIK3R1, COL6A2, FGFR1, GRIN3A, DAPK1, COL5A3, CDH1, CDC25A, F2R, FGF14, RPS6KA3, ATM, MLST8, CDK4, CCL4L2, NKX3-1, COL4A1, PIM1, MAPK8, AVPR1A, HRH4, PPP2R3A, ECSIT, TP53, MAPK11, IL7R, PTGDR, RBL2, EGLN3, GRID1, NR4A1, GABRA3, DVL3, EFNA5, THBS4, GPR35, CDC37, BMI1, CHRM3, CDKN1B, HTR7, IFNGR2, TACR3, TNFRSF10A, PPP2R5B, CACNA1S, SHC1, HSP90AA1, SPI1, TNFSF15, CREB3L2, IFNLR1, ABCC1, MAPK10, CSF2RB, JAK3, PTCH2, DNMT1, TNFRSF10C, APPL1, SOX4, TNFSF9, ACKR3, HTR1F, AVPR2, PPP3CB, INHBB, PIK3CG, TNFSF11, NFKBIA, CXCL16, CACNA1B, FGF21, BMPR1A, HRH1, WNT4, GPR50, MSH3, FN1, CALCR, MECOM, PTGER4, CCL26, PDGFRB, MAP3K6, TNFRSF8, HTR2A, P2RY14, MAP3K7, GABRA1, COL1A1, TFG, CX3CR1, ANGPT2, CHRND, IL1R1, FZD2, CACNA2D1, GRIN1, SMO, LEP, GADD45B, ABL1, NPY4R, TRAF1, MTOR, CACNG8, CACNA1F, CSF2, AXIN1, GNG3, INSR, TNFRSF1A, LAMA3, IFNA13, PTPN11, IL2RG, CXCR3, BCL2L2, IL20, FLT1, MAP3K1, IL13, TAAR2, ST14, STMN1, PDPK1, STK36, ITGA2, CCNA1, COL4A6, CACNA2D2, CXCL10, GNB1, MTNR1A, FGF1, ZFPM2, DRD3, MCHR2, ITGA4, RASA1, WNT7A, HRH3, CHRNG, THBS2, PTEN, DDIT4, RXRG, CRKL, FZD5, RPS6KA4, TAAR1, CCNE2, RHEB, SHH, EZH2, TGFA, PTGER1, DUSP16, VIM, CCND3, GHRHR, ACVR1B, FLT4, NTF3, GABRG1, MDM2, BRCA1, EPAS1, GAB1, PIK3CA, PIK3CD, CACNA1A, CRLF2, LPAR1, NMUR1, ITGB6, BIRC5, COL24A1, DUSP22, AR, MAX, SLC7A1, TNF, CCR3, TBXA2R, GRIK2, PRKCB, TNR, MAP3K5, NPBWR1, TSC1, GABBR1, VEGFB, RAC3, RXRA, ARAF, PTGFR, RELN, EIF4E2, COL3A1, GABRB2, FZD1, PRKX, WNT6, GADD45A, TAOK3, ADCYAP1R1, ITGA6, PRLR, CTNNB1, GPR156, CNTFR, NPBWR2, PTAFR, WNT3, RASGRP3, DUSP9, RET, PAK6, IL5, PDGFC, IL10RA, RAF1, PAK1, FGF23, CCL3L1, GRIA1, GLRA1, RAP1A, E2F1, HTR1D, YWHAZ, CDK2, IL12A, EP300, PTK2, FOXO3, IRS1, CCL28, CNR2, OPRK1, GCGR, CXCL11, CSF1R, RPS6KA1, PRKACB, RALB, S1PR1, GNG2, EZR, ITGB7, CACNB3, GIPR, RALBP1, IL3RA, CALCRL, P2RX4, PIK3CB, TPR, DUSP2, IL20RA, HSP90AB1, COL4A5, TGFB2, GNB2, SGK3, FSHR, CHRNA1, DUSP10, TPO, ITGA5, COL4A4, PIAS2, HTR2C, ZEB2, GRM2, GABRR1, ITGB8, NFKB1, TAAR6, VIPR2, FZD9, CCL19, PGF, WNT8B, IL9, ANGPT4, CACNG3, NPFFR2, CCL22, PTPRR, PHLPP1, MRAS, PTH2R, P2RY1, PTPN7, IL4, EFNA4, LAMC3, PIK3AP1, BCL2L11, TAOK2, IL25, FOXP1, CDC42, MAP2K7, PDGFRA, VTN, CHRNB3, PDCD4, CCL8, CHRNA7, COL2A1, TNFRSF18, JAK1, AKT3, MC4R, RARB, EGF, CASP3, GABRA6, GYS2, RUNX1T1, MTCP1, STAT3, CASP8, DNMT3B, PPP2R5E, MLH1, MAPK9, GRIK3, LAMB3, P2RY11, GRIA2, LEPR, WNT7B, IFNA6, PPP2R3C, LAMC1, PRL, INHBC, MAP3K4, RASA2, BIRC7, FOS, CXCL9, CACNB2, MLNR, BID, E2F3, PPP2R2A, TRIM71, INHBA, PLEKHO2, CREB3L1, GRID2, TNFRSF6B, ABCB1, MAP3K13, EIF4B, ACVR2B, FGFR3, CSF2RA, CNR1, OXTR, AGTR1, HTR5A, ERBB3, ADRA1A, ADRA1D, INHBE, COL4A3, CBLC, MAP4K4, MKNK2, BAX, FZD10, OSMR, CTNNA1, RPS6KA2, TNXB, PKN1, ITGA1, UTS2R, NTSR1, KDR, TRHR, GLI1, LAMB2, G6PC2, GNA12, GNG12, LAMA4, PPP2R2B, GLI3, IL17RB, BAD, GLRB, EDA, HTR2B, EGFR, XIAP, EDAR, CASP9, WNT8A, IL19, IL12RB1, SIRT1, IL23R, ADRA1B, CACNA1E, OSM, EIF4E1B, TCF7L2, HMGA2, GADD45G, SSTR1, MMP9, HHIP, IL11RA, GNG7, CSF3, CCR5, CD40LG, CHRNA6, PPP2R5C, NMUR2, P2RX7, MAP2K2, WNT3A, WNT10A, ADRB2, PLAU, GABRR2, NOTCH2, MSH2, TNFRSF17, ITGB5, IL15RA, RALA, EPHA2, PRKCA, COL11A1, SRF, FGFR4, LTB, FZD6, CXCR6, IL22, RASGRF2, IL24, TNFSF13B, CXCL8, KISS1R, MAPKAPK5, P2RY4, NGF, ADRA2C, GABRA2, IGF1, BRAF, PRKAA2, IL6, IFNA8, JUN, FGF17, NMBR, CACNA2D4, KIT, HTR1B, TNN, RPS6KA6, UBE2I, PPP2R2D, MAPKAPK2, WNT5A, EDNRA, VHL, GRM7, BMPR1B, ANGPT1, LPAR3, CD14, PDGFD, GRB2, RHOA, RELT, YWHAQ, PPP2R5D, THEM4, NCOA4, SGK2, FGF12, MARCKS, PCK2, PTGER2, TNFRSF12A, CXCR1, GLRA3, VIPR1, CREB5, GRM1, CACNA1C, CXCL13, PRKCZ, AXIN2, NGFR, GABRP, RPS6KB2, CSF3R, SSTR4, EFNA3, LIFR, IKBKG, DUSP1, GABRD, CACNA2D3, IL17B, TNFRSF1B, COL11A2, EIF4E, P2RY10, DAPK3, IL13RA1, FLNB, ADRB1, FLNC, CDK6, LAMB1, MSH6, FSCN1, FGF8, DRD4, CCKAR, WNT9A, IFNGR1, GLS, MITF, SOS2, NFKB2, GRIK1, GZMA, NOTCH1, FGF11, SSTR5, CKS1B, CCL24, NPFFR1, COL4A2, PTGS2, AVPR1B, RELB, CYCS, IFNA5, CXCR2, RXFP2, TRAF2, CHRNB1, MPL, ITGA9, P2RX1, NPY2R, TCF7, CACNG1, CCR1, NR3C1, BMP2, RAC1, DRD2, GABRA5, IL17A, MAP3K8, CCR9, GHSR, PAX8, GRIN2C, PLD1, RAPGEF2, AGTR2, MAPKAPK3, NPY1R, MAPK8IP3, GHR, SGK1, MAS1, DRD1, EDA2R, CBLB, CCL7, GLI2, IL23A, CCL20, ITGA8, CCL4L1, TSHB, PIK3R3, HTR1A, ELOB, CTNNA2, DUSP6, LAMA1, NTF4, MAP2K5, FGF20, TAB2, CCNG1, SKP2, MET, GABRR3, EPO, JMJD7-PLA2G4B, FGF18, ADORA2B, MAP4K1, FGFR2, WNT1, PKN2, TNFSF8, PPP3CA, GLRA2, RXFP1, CRK, IRS2, WNT11, CCL4, TNFSF10, PAK5, OPRD1, COL5A1, CSF1, LHCGR, HTR1E, PAK3, ADORA1, GABRB3, HRH2, CDC25C, IL22RA1, CCL11, RUNX1, LPAR6, LTB4R2, GRM6, TSC2, BMP7, NFATC1, FZD3, MKNK1, PTGER3, SOCS1, SPRY2, PTH1R, VEGFC, LAMB4, HDAC2, GNG13, KITLG, GABRG3, COL1A2, CACNA1I, GRIA3, DUSP4, ACVR1, COL6A6, RPS6KB1, HOXD10, TACR2, OPRL1, NOS3, EDNRB, HSPA2, LIF, NFATC3, KLK3, CGA, IL15, CCR4, GABRE, IL2, PCK1, HRAS, PPP2R3B, FGF13, ARNT, AKT1, STK11, BAK1, LAMTOR3, APC, STK4, APC2, EGLN1, TAAR5, TSPO, MDM4, F2RL1, MEF2C, TNFRSF9, CCL27, IFNA2, GABRB1, WNT10B, CD19, CHRNA4, CACNG4, STAT1, IL26, HIF1A, PRKAA1, CRTC2, CREB1, CRHR2, RASSF1, TSLP, HCRTR1, DUSP7, MAPK14, FLCN, ROCK1, FH, IL5RA, GRM8, F2RL2, MYC, CYSLTR1, GNB4, IL22RA2, TNFRSF4, PRKCE, HSPA6, IL1R2, COL5A2, COL6A3, EPOR, CREB3L4, ARRB2, FGF10, IL7, ACVR2A, HGF, PAK2, HSPA1A, TAAR9, MAPK12, RXRB, DDIT3, CHRNA9, HTR4, CHRNA2, PPP2R5A, TP63, GNGT1, FLT3, GNG11, C5AR1, IL18R1, IL21, OPRM1, CXCL14, TNFRSF19, RAD51, PLG, XCR1, BMP4, PPP3CC, GABRA4, PPP2CB, PPM1A, CACNA1D, PPARG, CTBP1, WNT9B, FGF6, CTNNA3, RPS6, CHRNE, HSPB1, BRS3, SPP1, WNT16, GSK3B, GYS1, LAMA2, ZBTB16

Column: pone.0176659.s002.xlsx-G_PI3K-Akt_PW-Unnamed_0
Genes (264): RHEB, COL2A1, MAP2K2, NFKB1, RPS6KB2, SGK3, GNB1, DDIT4, PPP2R5C, CHUK, ITGA5, FGF18, IFNA5, EFNA2, KITLG, EIF4E, LPAR1, PKN1, HSP90AB1, IGF1R, ITGB5, IL2RG, F2R, CREB3L1, PPP2R5A, LAMA4, GNG13, ITGA8, PRKCZ, CHRM2, IL2, PDGFA, MTOR, CREB3L3, EFNA3, FGF20, IFNA8, MYB, PRKCA, TNN, PPP2R5B, LAMB2, MDM2, COL6A3, JAK1, IL3, IFNA6, PPP2CB, JAK3, IL6R, COL6A2, PHLPP1, IFNA13, FGF9, FGF17, FN1, RBL2, LAMB4, NR4A1, LAMB3, EPO, ITGA9, CDK2, FGF10, VTN, AKT3, ANGPT4, INSR, HRAS, BRCA1, COL3A1, CCNE2, PCK1, CSF1, IRS1, FGF22, PGF, IFNA2, GNG2, EFNA4, NGF, ITGB8, COL4A3, RELN, PPP2R2A, PRL, PCK2, RPTOR, LPAR3, PIK3R2, PPP2CA, PRLR, FGF16, COL4A4, FGF21, TNXB, EPOR, RAC1, COL4A6, YWHAE, FLT4, EGFR, GNG12, ITGB6, VEGFB, ITGA4, ANGPT2, PTEN, CREB5, GNG4, CDK6, CDK4, IL6, OSM, SGK1, PIK3R3, EIF4E2, MET, FGFR3, KRAS, ATF2, MCL1, CDC37, TP53, IKBKG, FGF13, FGF14, CCND2, HSP90B1, PPP2R3A, RPS6KB1, KIT, COL5A1, FGF11, LAMA5, COL5A2, CSF3R, TNR, MTCP1, COL4A1, FGF23, NOS3, PDGFRA, GNGT1, GNB4, LPAR6, PPP2R3C, GNG11, VEGFD, FGF12, COL1A1, GNG7, PRKAA1, CSF3, ATF6B, PPP2R3B, FLT1, VEGFC, KDR, CASP9, THEM4, PIK3CD, PKN2, GNB2, YWHAG, TSC1, PPP2R5D, IL2RA, CCND3, RXRA, EGF, PPP2R2C, FGFR1, PIK3AP1, IGF1, RPS6, GNG3, CDKN1B, EIF4EBP1, FGF1, THBS2, IL7, STK11, FGFR4, YWHAQ, EIF4E1B, PIK3CG, LAMA1, GRB2, PPP2R5E, EPHA2, ITGAV, PDGFRB, CREB3L4, CREB1, COL4A5, COL24A1, LAMA3, COL6A6, ITGA6, IL4, LAMB1, PDGFC, PTK2, GNG5, HSP90AA1, PRKAA2, NGFR, THBS4, AKT1, PIK3CB, LAMC3, GSK3B, COL5A3, MLST8, SPP1, IKBKB, CSF1R, COL11A1, CREB3L2, TSC2, VWF, ITGB7, FOXO3, PIK3R1, COL4A2, GHR, COL11A2, FGF8, MYC, RAF1, SGK2, FGFR2, ANGPT1, IL7R, GYS2, LAMC1, G6PC2, BCL2L11, OSMR, COL1A2, SOS1, PDGFD, LAMA2, BAD, PPP2R2B, PIK3CA, LPAR4, CD19, SOS2, ITGA2, GYS1, IL3RA, PDPK1, MAPK1, YWHAZ, PPP2R2D, EIF4B, CRTC2, COL6A1, ITGA1, EFNA5, HGF, FGF6

Column: pone.0176659.s002.xlsx-H_MAPK-Signaling_PW-Unnamed_0
Genes (190): FOS, MAP4K3, RAPGEF2, MRAS, PRKX, GNG12, FAS, MAPK8, TAOK2, CACNA1I, IKBKB, RPS6KA4, STK3, CACNG7, FGF22, AKT3, FGF14, MAPK12, SOS2, MKNK1, CRKL, NFKB2, DUSP6, MAP3K1, CACNA1F, MAP3K5, MAPK8IP3, TRAF2, RPS6KA6, NTF3, CACNG6, CD14, JMJD7-PLA2G4B, JUN, KRAS, RAF1, FGFR2, MAPK9, CACNG3, FGFR4, GADD45G, PAK1, TGFBR2, MYC, GRB2, HRAS, TAB2, PRKACB, MAP2K7, DUSP10, MAPK14, TAOK3, NTF4, PPP3CB, MEF2C, ELK1, CACNG1, NFKB1, MAPK11, PPP3CC, MAP3K6, FGF16, FGF13, FGF21, NGF, CACNB3, CACNA2D4, CACNA1C, FGF8, HSPA1A, FGF17, MAP3K8, PLA2G4B, PRKACA, FGFR3, DUSP1, MAP2K2, PTPN7, CACNB2, FGF9, PRKCB, RPS6KA5, MAPK7, PTPRR, DUSP9, DUSP4, DDIT3, MKNK2, CACNA1E, RPS6KA1, CACNA2D3, GADD45A, MAP3K4, HSPA6, CACNA1S, MAPKAPK5, CACNA1H, MAP4K4, RAP1A, RPS6KA2, SRF, ATF2, PTPN5, PPP5C, NTRK1, CDC25B, CACNB4, EGFR, STMN1, MAPK1, HSPB1, DUSP5, IL1B, RASA2, CDC42, BRAF, PDGFRB, FGF11, PPM1A, HSPA1B, MAP3K7, NFATC3, CASP3, RELB, PRKCA, TAOK1, AKT1, MAPKAPK2, DUSP16, PDGFA, NFATC1, FGF20, RAC3, ARRB2, CACNA1A, FGF6, PPP3CA, MAP3K13, CACNA1D, HSPA2, IKBKG, NR4A1, CRK, PAK2, FGF18, CHUK, HSPA1L, LAMTOR3, DUSP2, FGFR1, SOS1, DUSP7, TP53, CACNG4, MAX, MAP2K5, GADD45B, RASA1, CACNG8, RAC1, ECSIT, TGFB2, FLNB, RASGRP3, FGF12, RPS6KA3, FGF10, IL1R2, CACNA2D2, CACNA2D1, DUSP22, FLNA, FGF1, MAPK10, MAP4K1, RAP1B, CACNA1B, IL1R1, EGF, MECOM, FGF23, TNFRSF1A, RASGRF2, MAPKAPK3, PLA2G4A, FLNC, STK4, GNA12, PDGFRA, TNF

Column: pone.0176659.s002.xlsx-I_RCC_PW-Unnamed_0
Genes (49): FLCN, AKT3, PIK3CB, PIK3R3, MET, PIK3CD, BRAF, RAF1, RBX1, RAC1, PAK3, EGLN3, PAK6, MAPK1, PTPN11, RAP1A, JUN, AKT1, PIK3CA, CRK, HRAS, ELOC, GRB2, PAK2, PIK3R2, PAK1, TGFA, SOS1, GAB1, ARAF, EPAS1, ARNT, SOS2, HGF, KRAS, CDC42, HIF1A, TGFB2, FH, PIK3R1, VHL, RAP1B, PIK3CG, ELOB, PAK5, EP300, MAP2K2, EGLN1, CRKL

Column: pone.0176659.s002.xlsx-J_PW_in_Cancer-Unnamed_0
Genes (251): FZD10, EGLN3, RAF1, MET, PIK3R3, IKBKG, FGF12, STK4, HSP90AB1, COL4A3, FZD1, KRAS, JAK1, MITF, IL6, CDK6, NTRK1, SMO, CCNA1, FGF6, FOS, CDH1, FAS, AKT3, CDK2, BIRC5, CTNNA1, WNT9B, MAPK9, AKT1, HDAC2, MDM2, ITGA2, PTEN, PTCH1, RALA, BAX, HIF1A, LAMB2, EPAS1, PIK3CA, EGLN1, TGFBR2, WNT11, LAMB1, MMP9, TRAF3, RAD51, PDGFA, RXRA, NFKB2, IGF1R, GLI3, XIAP, GSK3B, FGF17, SUFU, HRAS, FGF22, EGF, LAMB4, IGF1, CASP9, PGF, WNT7A, MSH6, COL4A2, BAD, CDKN1B, FGF23, APC2, AXIN1, RUNX1, COL4A6, WNT7B, CTNNB1, PRKCA, CTBP2, FGF21, CHUK, MSH2, FGF16, LAMA5, CBLB, IKBKB, PDGFRA, GLI2, CXCL8, MECOM, NCOA4, ZBTB16, WNT16, E2F2, WNT5B, AR, NKX3-1, ITGA6, CRKL, CSF3R, PTK2, BID, RXRG, PAX8, TRAF2, CASP8, PIAS2, RARB, LAMC1, BRCA2, VEGFC, FZD3, NFKB1, WNT5A, LAMC3, EGFR, LAMB3, E2F3, TGFA, APPL1, ARAF, CYCS, GRB2, COL4A1, LAMA3, SOS1, MAX, FGF18, FGFR3, TP53, MAPK10, BMP2, CKS1B, FN1, FGF9, WNT2, FGF11, STAT3, WNT2B, LAMA2, LAMA4, PDGFRB, WNT6, RXRB, CDC42, STAT1, ABL1, CTNNA2, PLD1, LAMA1, ARNT, GLI1, RAC1, FZD9, RAC3, SMAD3, FGFR1, TPR, CRK, TCF7L2, COL4A5, RHOA, VEGFB, SPI1, KIT, HHIP, SKP2, FZD6, CSF2RA, CSF1R, HSP90AA1, CBLC, PRKCB, JUN, RALBP1, AXIN2, ELOB, ITGAV, FGFR2, PIK3CB, VHL, DVL2, ELOC, CTNNA3, FGF14, MAP2K2, PPARG, FOXO1, TFG, HGF, PTCH2, SHH, FGF1, E2F1, SOS2, RASSF1, WNT8A, DVL3, DAPK3, RET, WNT1, TGFB2, MYC, WNT3A, KLK3, WNT4, COL4A4, PIK3CD, FLT3, WNT8B, WNT10B, CCNE2, BIRC7, EP300, RBX1, PIK3R1, KITLG, MAPK8, HSP90B1, PIK3CG, CDK4, FGF20, BMP4, FH, VEGFD, CCDC6, MLH1, MTOR, APC, WNT10A, WNT9A, BRAF, WNT3, STK36, FGF10, MSH3, TRAF1, RUNX1T1, FGF13, FZD2, CASP3, FZD5, RB1, CTBP1, FGF8, MAPK1, PIK3R2, RALB, TCF7, DAPK1, NFKBIA, PTGS2

Column: pone.0176659.s002.xlsx-K_Loss_in_3p-Unnamed_0
Genes (474): TMEM89, TASOR, ZNF662, JAGN1, ZNF717, CCR4, HEMK1, CSPG5, DHX30, GNAI2, USP19, ARPP21, TAFA1, FAM3D, RAD54L2, CRELD1, OXTR, GRM2, EDEM1, CCDC51, DALRD3, IQCF5, IQCF2, IQCF1, KIF9, PDCD6IP, MITF, QRICH1, SHISA5, VILL, SELENOK, EAF1, HYAL1, RPL14, ABHD5, HYAL2, TAMM41, NR1D2, PPM1M, SLC38A3, UBA7, EXOSC7, MAGI1, EMC3, UBE2E2, LSM3, ZNF35, MST1R, UQCC5, SLC22A13, ABHD6, TRNT1, KRABD1, CAMP, CHMP2B, RAB5A, GLT8D1, TUSC2, GRIP2, PBRM1, TMEM43, CXCR6, ROBO1, GPX1, SCN11A, ITIH4, CTDSPL, C3orf38, SEC13, SUSD5, ATP2B2, TAFA4, HHATL, DNAH1, VIPR1, SLC26A6, FLNB, ACTR8, RPL15, TSEN2, CACNA2D3, UBP1, KCNH8, DAZL, CACNA1D, VGLL3, CHDH, TREX1, NR2C2, LIMD1, TKT, LMCD1, CHL1, NBEAL2, WDR6, AMIGO3, CEP15, ARIH2, LRRC2, WNT7A, CLASP2, THOC7, CCDC174, SLC6A1, FAM107A, SETD5, CCDC66, ARL6IP5, LARS2, C3orf18, XCR1, IQCF3, CIMIP7, CCR9, ZNF620, CAND2, IP6K2, SUCLG2, LRRFIP2, LMOD3, EIF1B, MTMR14, KAT2B, DCLK3, ZNF860, ITIH3, CCR8, SGO1, RBM15B, UQCRC1, TTLL3, FYCO1, CAMKV, LRRC3B, DOCK3, SCAP, PRKCD, SSUH2, ZBTB47, SYNPR, SRGAP3, IHO1, MON1A, FRMD4B, EPHA3, ABHD14A-ACY1, BRPF1, CRIPTO, NICN1, CYB561D2, SEC22C, DYNC1LI1, ATRIP, TNNC1, CDHR4, CGGBP1, NEK4, UBE2E1, USP4, ABHD14B, SFMBT1, EFHB, TLR9, RPL32, FRG2C, DNAH12, ANKRD28, ALS2CL, ZCWPW2, CIDEC, LZTFL1, KCTD6, TRAK1, HYAL3, ZKSCAN7, CTNNB1, CPNE9, IL5RA, OSBPL10, CADPS, CCDC12, SLC6A20, PARP3, ERC2, CISH, MST1, TMPPE, GBE1, OXSR1, BAP1, MYD88, SEMA3F, XYLB, PPP4R2, TRANK1, PFKFB4, FEZF2, C3orf62, TEX264, SATB1, CX3CR1, CYP8B1, SMARCC1, TATDN2, SLC6A11, PPARG, CNTN3, CNTN4, IL17RC, GLB1, RAF1, ZNF385D, TGFBR2, DENND6A, AMT, GPR62, CCR2, CMC1, CRTAP, IFRD2, ACKR2, TRIM71, UBA3, GNL3, NPRL2, GASK1A, THRB, MKRN2OS, WDR48, SS18L2, KLHL40, CCDC13, SETD2, PTPN23, PDHB, ZNF445, SEMA3B, IL17RD, PDE12, KBTBD8, NKIRAS1, NKTR, CNTN6, RFT1, ZNF619, MANF, GMPPB, ZMYND10, CDCP1, THUMPD3, MAPKAPK3, CCRL2, ARPC4, CMTM7, CLEC3B, ATG7, CCR1, SLC22A14, LYZL4, FOXP1, OXSM, PHF7, ARHGEF3, C3orf49, CHCHD4, FBXL2, HTR1F, RBMS3, ITPR1, SPATA12, SCN5A, CRBN, TADA3, RPP14, ASB14, ZNF589, STIMATE, POU1F1, PXK, GHRL, RBSN, RFTN1, DNASE1L3, COL7A1, SLC4A7, ITIH1, POC1A, HIGD1A, MKRN2, AZI2, HRH1, TMEM42, LAMB2, APEH, NT5DC2, ZNF660, APPL1, CAPN7, SPCS1, CCDC71, NUP210, TMEM115, KLHL18, SLC25A26, VGLL4, ZDHHC3, METTL6, LHFPL4, VHL, PTPRG, IQSEC1, DLEC1, HDAC11, ULK4, PDZRN3, ACVR2B, DAG1, RNF123, KIAA1143, FAM194C, PLCD1, PCBP4, CADM2, SNTN, GORASP1, COLQ, TCTA, MOBP, ARF4, LRTM1, FBLN2, EOGT, NEK10, SLMAP, EIF4E3, ACAA1, HESX1, ZNF502, IP6K1, TMA7, GPR27, EXOG, MLH1, GOLGA4, DUSP7, RPUSD3, STT3B, EOMES, MYRIP, ZNF501, TTC21A, SYN2, MAP4, SCN10A, ALAS1, RPL29, PRKAR2A, TIMP4, GLYCTK, WDR82, FANCD2OS, DPH3, CMTM8, ACOX2, CELSR3, TBC1D5, TCAIM, KIF15, ELP6, FHIT, STAB1, NISCH, CACNA2D2, TWF2, POMGNT2, RYBP, GXYLT2, PP2D1, ROBO2, SLC25A38, LRRN1, STAC, SH3BP5, RASSF1, BTD, ATXN7, HACL1, SLC6A6, NDUFAF3, GPD1L, CAV3, TRAIP, NGLY1, RPSA, CDC25A, SEMA3G, SHQ1, BSN, ZNF852, ZNF621, SUMF1, OGG1, GNAT1, CSRNP1, ITGA9, MRPS25, ZNF654, ZNF197, IL17RB, ADAMTS9, FBXW12, OXNAD1, RARB, SNRK, LTF, TMEM40, KLHDC8B, ARL8B, ANO10, PRSS50, GADL1, IQCF6, SLC25A20, ENTPD3, TMF1, TOPAZ1, GALNT15, IL17RE, FANCD2, RRP9, CCR5, SACM1L, CMTM6, SPINK8, PLXNB1, PTH1R, DCP1A, EPM2AIP1, INKA1, CCR3, WNT5A, P4HTM, UCN2, PROK2, RAD18, IMPDH2, DCAF1, BHLHE40, TMIE, RBM5, CCK, GRM7, RHOA, RBM6, LRIG1, TGM4, LSMEM2, ACY1, PRRT3, MYL3, IRAK2, PRICKLE2, CFAP20DC, FGD5, PLCL2, CAMK1, XPC, NME6, XIRP1, CNOT10, NCKIPSD, SETMAR, TOP2B, RTP3

Column: pone.0176659.s002.xlsx-L_Losses_25-Unnamed_0
Genes (134): OGG1, UBE2E2, LIMD1, ASB14, FANCD2, CLASP2, SFMBT1, SCAP, CAPN7, CDC25A, UBA7, MON1A, SPINK8, ATRIP, MST1R, LRRN1, TTLL3, TRANK1, PLXNB1, TWF2, PTPN23, EPM2AIP1, CCDC174, KLHL18, INKA1, IL17RC, SETD2, CPNE9, OSBPL10, KIF9, MRPS25, RBM6, VGLL4, IP6K1, FAM194C, BSN, PLCL2, CCDC51, IHO1, CAMP, ZNF385D, EMC3, CELSR3, TADA3, NME6, DNAH1, RFT1, SACM1L, DHX30, SCN11A, TREX1, SETMAR, GLB1, GPX1, NCKIPSD, SYN2, CSPG5, MLH1, SETD5, RPUSD3, NICN1, POC1A, LRRFIP2, FBXW12, SH3BP5, SHISA5, ULK4, ARPC4, AMT, LHFPL4, RHOA, MAP4, RBM5, TMA7, ENTPD3, DAG1, CAMK1, SLC25A20, DOCK3, PDCD6IP, KLHDC8B, ZNF589, DNAH12, RFTN1, ELP6, TRAIP, CCDC71, PHF7, WDR82, IL17RD, RBSN, ANO10, SUMF1, QRICH1, SLMAP, IL17RE, C3orf62, SMARCC1, PRRT3, ALAS1, FANCD2OS, CIDEC, ARIH2, ANKRD28, JAGN1, TLR9, NR2C2, CIMIP7, GLYCTK, DAZL, MTMR14, TNNC1, EIF1B, USP4, UBE2E1, CDHR4, BRPF1, PRKAR2A, DENND6A, NISCH, IP6K2, GALNT15, BAP1, SEMA3G, CACNA2D3, TCTA, CAMKV, TBC1D5, HESX1, CRELD1, SNRK, PPM1M, APPL1, ERC2

Column: pone.0176659.s002.xlsx-N_Losses_p_1-Names
Genes (25): ADGRA2, VIL1, RPL36AL, USP37, PPP2CB, PDSS2, PIWIL2, LRR1, BEND3, POTEB, ZBTB11, MGAT2, SLMAP, VAMP7, ASB14, DENND4A, HNRNPA1L3, PROS1, SLC39A14, GSR, LRP11, ZNF709, PPP6C, APPL1, SUCLG2

Column: pone.0176659.s002.xlsx-O_Gains_p_1-Names
Genes (175): TUBGCP2, ARHGDIA, EBF1, FOXK1, NPB, ZDHHC11, IMP4, VIPR2, ALYREF, H2AC19, OR4F16, RELL2, RXRA, CATSPER3, MAFG, NOTUM, PPP2R2B, FOXD4L6, DPY19L1, EVX2, FSTL4, FBXO38, PCDHA4, SFXN1, RNF130, PTPN18, HOXD12, RER1, ZDHHC11B, SLC25A48, LAGE3, HOXD10, HMMR, SYNPO, TNFAIP8, HOXD8, C5orf15, MORN1, TECPR1, PCDHA2, PCDHA1, NMUR2, TAF7, SLC9A3, GABRP, POTEH, BOD1, PCDHB1, TRIM52, MYOZ3, DUS1L, ZNF608, HDAC3, PYCR1, GDI1, ZNF705D, IL12B, FAM50A, PCDHB15, PCDHA5, PCDHGA1, COL18A1, MYADML2, VDAC1, LEAP2, FCHSD1, AMY2A, DPY19L2, SH3TC2, HOXD3, OR4F29, DCXR, ZNF804A, KANSL1, CFHR3, SDK1, CNTNAP3B, AMY1A, CDH10, YIPF5, DMXL1, SLC10A3, RFNG, CCNI2, ADAMTS19, UQCRQ, ADAM8, SLC25A2, RASGEF1C, HOXD9, CFHR2, PCDHB2, GPS1, PCDHAC2, AMY1B, ECHS1, GPRIN1, CHSY3, LOX, FRG2, LRRC45, PCYT2, ARSI, DIAPH1, CDH15, KIF3A, PCDHA7, HK3, ADCY1, PRELID2, ANAPC11, HTR4, RFLNA, H4C15, TRIM41, CYFIP2, H3C15, CALY, ZNF474, RAC3, EXOC3, FUOM, MACROH2A1, PCDHGA2, ATP6AP1, DRD1, STK32A, HOXD4, TSPAN17, AUTS2, PPIC, HOXD13, KLHL3, DPYSL3, ASPSCR1, CXXC5, FAM86B2, NDST1, SNCAIP, CAMK2A, NBPF10, PCDHA8, MAD1L1, RACK1, PDE4DIP, TRIM7, PLXNA3, HOXD11, SIRT7, SLIT3, GDF9, PTPN20, CDHR2, UBL4A, COMMD10, ADRB2, PCDHB3, PRAP1, ZNG1F, SEMA3C, EIF4E1B, DGCR8, ARAP3, FOXI1, SNCB, RANBP17, ACSF3, POTEG, CFHR1, GRXCR2, MEF2C, SNX24, ABLIM3, NUDCD2, ZNF511

Column: pone.0176659.s002.xlsx-P_3p_10_Tumours-Unnamed_0
Genes (228): C3orf62, SGO1, COLQ, USP4, MAP4, KRABD1, CCR1, CACNA2D3, TWF2, CCDC71, CRBN, ARF4, ZNF662, PLXNB1, SATB1, TMPPE, IQCF3, MYD88, NR1D2, CCDC66, TMEM40, TCTA, ZNF502, THUMPD3, ACKR2, NEK10, IQCF5, MLH1, ZKSCAN7, SACM1L, TRANK1, ITGA9, RAF1, TSEN2, CELSR3, UBE2E2, EXOG, SPINK8, SUSD5, MKRN2, BAP1, SUMF1, UBA7, HRH1, PLCL2, EIF1B, CRTAP, BSN, AZI2, SFMBT1, SNRK, HACL1, DYNC1LI1, TRAIP, CDCP1, SEMA3G, NUP210, VGLL4, CNTN6, LHFPL4, EPM2AIP1, CAMK1, WDR48, THRB, HDAC11, PPM1M, DCAF1, RPL14, MTMR14, OSBPL10, RHOA, LRRN1, NEK4, TNNC1, NME6, SHISA5, LRRC2, KAT2B, RAD54L2, SLC25A38, STAC, TKT, GALNT15, TBC1D5, NR2C2, IP6K1, ATRIP, ARPC4, DAG1, ANO10, VHL, RTP3, IQCF2, TRNT1, SH3BP5, PHF7, ARL8B, LAMB2, GNL3, NISCH, KIAA1143, HIGD1A, LRRFIP2, RBSN, CDHR4, TEX264, WNT7A, AMT, SLC4A7, IRAK2, CACNA1D, GPX1, MRPS25, GPD1L, ZNF852, ZNF619, STIMATE, GLYCTK, ANKRD28, CYP8B1, TAMM41, IHO1, CMTM6, ATG7, SLC22A14, PFKFB4, CMC1, DCP1A, PBRM1, CAMKV, SRGAP3, PTPN23, NCKIPSD, USP19, CNOT10, INKA1, CLASP2, TASOR, ZNF660, CAPN7, TREX1, OGG1, ENTPD3, DOCK3, EAF1, SETMAR, JAGN1, CCDC13, LTF, TTC21A, RBM5, FANCD2OS, KLHDC8B, POC1A, GLB1, CSRNP1, CMTM7, TMA7, CIMIP7, FLNB, CSPG5, ACVR2B, ZNF35, BRPF1, UQCRC1, ZNF385D, IP6K2, TMEM89, RPSA, ULK4, MKRN2OS, ALAS1, XYLB, WDR82, METTL6, DHX30, CRIPTO, CNTN4, UQCC5, ITPR1, UBE2E1, CCDC51, COL7A1, EFHB, ZNF197, CMTM8, ABHD5, SLC26A6, SETD5, ZNF501, LARS2, FBXW12, BTD, NICN1, SCN11A, GOLGA4, CAND2, ARPP21, TTLL3, ZNF860, TRAK1, EOMES, EDEM1, RBM6, SPCS1, TADA3, KIF15, MST1R, CIDEC, CCR3, TRIM71, CPNE9, PDE12, GLT8D1, ZCWPW2, XIRP1, DNAH1, RFTN1, TLR9, ARHGEF3, FANCD2, MON1A, PRKAR2A, DAZL, LIMD1, CCR8, GASK1A, RPUSD3

Column: pone.0176659.s017.xlsx-Tab1-Names
Caption: and 19p13.3 (PLK5) additionally present in 5/20 G3 tumours exclusively specifying Fuhrman G3 tumours (**S1 Table**)  CNA gains of tumour suppressor genes regarding 9 G3 tumours.Detailed data regarding 10 tumour suppressor genes that show at least two gains in at least 2 G3-HRO tumours. “-1” describes losses, “1” gains. In column C, number of pathways of CNA genes under study.(XLSX)  Click here for additional data file
Genes (10): NAPEPLD, PTPN12, PLEKHO1, PLK5, FBXL13, PAX4, EMP1, ARMC10, PTPN2, PLCB3
